Paper: PMC12056499 (part 3 of 6)
Source: Rummagene, which extracts columns of genes from supplementary tables. Genes are given as human symbols even where the study used another organism, and not in the table's order.

Column: CTM2-15-e70326-s007.xlsx-M22_EPI-Unnamed_4
Genes (1924): AAAS, AARS1, AASS, ABCA2, ABCA6, ABCC12, ABCG1, ABHD1, ABHD14A, ABRACL, ABTB3, ACAA2, ACACB, ACAN, ACAT2, ACBD4, ACLY, ACO2, ACOT13, ACSL6, ACSM3, ACSS2, ACTA1, ACTC1, ACTG1, ACTL6A, ACTN3, ACTR2, ACTR3, ADAD2, ADAM11, ADAM22, ADAM33, ADAM8, ADAMTS1, ADAMTS12, ADAMTS16, ADAMTS2, ADAMTS20, ADAMTS5, ADAMTS8, ADAMTS9, ADGRL4, ADHFE1, ADM5, ADRA2B, ADRB2, ADRB3, ADSL, ADSS2, AFAP1L2, AFF3, AFP, AGAP6, AGBL3, AGBL4, AGMO, AGPAT5, AGT, AGTRAP, AHNAK2, AIG1, AKAP5, AKNA, AKR1B10, AKR1C3, AKR1E2, ALAS2, ALDH1A1, ALDH1B1, ALDH1L2, ALDH3B2, ALDH7A1, ALG12, ALPK2, ALX1, ALX4, AMIGO2, AMOT, AMPD3, AMPH, ANAPC5, ANGPT4, ANHX, ANKHD1-EIF4EBP3, ANKMY1, ANKRD24, ANKRD31, ANKRD35, ANKRD44, ANKRD63, ANKRD9, ANKS1B, ANO2, ANO3, ANP32A, AP1B1, AP2A1, APCDD1L, APELA, APLF, APOA4, APOB, APOBEC3B, APOBR, APRT, AQP4, AQP7, ARCN1, ARFGEF3, ARHGAP25, ARHGAP28, ARHGEF15, ARHGEF19, ARHGEF26, ARHGEF37, ARHGEF40, ARK2C, ARL2, ARL4A, ARL4C, ARL6IP5, ARMCX2, ARNT2, ARPC5, ARRDC3, ARSB, ARSG, ART3, ARTN, ARVCF, ASAH1, ASGR1, ASIC1, ASPH, ASPN, ASPNAT, ASPSCR1, ASS1, ASXL3, ATL1, ATP10D, ATP4A, ATP5F1B, ATP5F1D, ATP5MC1, ATP5MC2, ATP5PD, ATP6V0E1, ATP6V1E1, ATP6V1G1, ATP6V1G2, ATXN10, AUTS2, AZIN1, B3GALT4, B3GALT9, B3GAT1, B3GLCT, B3GNT3, B3GNT8, B4GALNT4, BABAM1, BAIAP2L2, BANF1, BANK1, BBLN, BBOF1, BCAN, BCKDHB, BCL2L10, BCL2L13, BCL6B, BDKRB2, BEND6, BEST1, BHLHA15, BID, BIRC2, BIRC7, BMAL2, BMPR1B, BOLA3, BPIFB4, BSN, BTK, BTN2A2, BTN3A1, BTNL8, BZW2, C10orf90, C14orf93, C16orf96, C19orf84, C1GALT1C1L, C1QTNF1, C1QTNF12, C1QTNF2, C1QTNF6, C1orf115, C1orf116, C1orf146, C1orf167, C1orf198, C1orf94, C20orf204, C20orf96, C2CD4D, C5, C5AR1, C5orf47, CA10, CA12, CA3, CAAP1, CABP7, CACNA1G, CACYBP, CADM3, CADPS2, CALCB, CALM3, CAMK4, CAMKK1, CAPN6, CAPS, CAPS2, CAPZB, CARD10, CARD14, CASC3, CAV1, CAVIN4, CBFA2T3, CBLN1, CBY1, CCDC102B, CCDC117, CCDC141, CCDC15, CCDC160, CCDC184, CCDC192, CCDC33, CCDC34, CCDC40, CCDC68, CCDC69, CCDC7, CCDC73, CCDC78, CCDC85A, CCDC91, CCL27, CCNB3, CCND1, CCND2, CCNJL, CCR7, CCSER1, CCT4, CCZ1B, CD22, CD226, CD24, CD40, CD63, CD74, CD83, CD8B, CDC123, CDC14B, CDCA7L, CDH15, CDH18, CDH2, CDH23, CDH3, CDH7, CDKL4, CDKN2C, CDNF, CDX2, CDYL2, CELF4, CELF6, CENPM, CENPU, CEP170, CEP41, CEP68, CERK, CERS1, CES3, CFAP126, CFAP20DC, CFAP300, CFAP47, CFAP52, CFAP54, CFAP70, CFAP96, CFB, CGA, CGB1, CGB2, CGB3, CGB5, CGB7, CGB8, CHAD, CHCHD10, CHCHD2, CHCHD3, CHD1L, CHEK2, CHGB, CHRDL1, CHRM5, CHRNA3, CHRNA4, CHRNB4, CHST10, CHST3, CIB2, CIMAP1A, CISD2, CITED1, CKMT1A, CKMT1B, CLCN1, CLCN4, CLDND1, CLDND2, CLEC14A, CLEC1A, CLEC4C, CLGN, CLIC1, CLNS1A, CMAS, CMKLR1, CMKLR2, CMPK2, CNBD2, CNDP2, CNKSR2, CNMD, CNN2, CNTN1, CNTN4, CNTNAP1, CNTNAP4, COA3, COL16A1, COL21A1, COL22A1, COL24A1, COL4A6, COL5A2, COL9A2, COLEC11, COMMD4, COMMD8, COPS5, COPZ1, COQ3, COQ5, COX7C, CPA5, CPB2, CPE, CPEB3, CPLX1, CPM, CPNE3, CPS1, CPXM1, CR2, CRABP1, CRACR2A, CRELD2, CRISPLD1, CRMP1, CRYBA1, CRYBA4, CRYBB1, CSE1L, CSF2RB, CSMD3, CSNK2A3, CSPG5, CTAGE8, CTSH, CTTNBP2, CXADR, CXCL1, CXCL3, CXCL5, CXCR6, CYB5A, CYB5B, CYB5R2, CYB5R3, CYBA, CYP26A1, CYP4A11, CYP4F22, CYP51A1, CYP7B1, DACT2, DAPK2, DAW1, DAZAP1, DBI, DBN1, DCAF12L1, DCBLD2, DCDC1, DCN, DCTN1, DCUN1D5, DDB1, DDOST, DDX17, DDX53, DDX6, DENND6B, DEPDC4, DERL3, DESI1, DGAT2, DGCR6L, DGKI, DGKK, DHCR24, DHCR7, DHFR2, DHX58, DICER1, DIO2, DIO3, DIRAS1, DLD, DLEU7, DLK1, DLK2, DMBX1, DMC1, DMKN, DMRT1, DMRTA1, DNAH10, DNAJB7, DNAJC10, DNAJC19, DNAJC27, DNALI1, DNMT3A, DNMT3B, DOCK10, DOK5, DOP1B, DPEP2, DPEP2NB, DPEP3, DPF2, DPH5, DPH6, DPP6, DPP7, DPPA4, DPYS, DPYSL2, DPYSL3, DPYSL4, DRAP1, DRG1, DSCAM, DSEL, DSG2, DSG3, DSG4, DTD1, DTNA, DTX1, DTX3, DUSP19, DUSP2, DUSP26, DYDC2, DYNC1I1, DYNC2I2, DYNLL1, DYNLT2, E2F8, EBPL, ECEL1, ECH1, ECM1, EDNRB, EEF1B2, EEF1E1, EEF2KMT, EFCAB6, EFHC2, EGR3, EGR4, EIF1AY, EIF3C, EIF3D, EIF3L, EIF4ENIF1, EIF5A, EIF5AL1, ELAVL1, ELAVL4, ELF4, ELFN1, ELOVL5, EN1, ENC1, ENDOU, ENHO, ENOSF1, ENTPD8, EOMES, EPB41L3, EPDR1, EPHA10, EPHX2, EPM2A, EPO, EPRS1, ERAS, ERG28, ERMAP, ERN2, ERP29, ERVFRD-1, ERVV-1, ESD, ESRRG, ETFB, EVA1A, EVC, EVI2A, EWSR1, EXD1, EYA1, F2RL2, FAAP100, FADS2, FADS6, FAM13C, FAM149A, FAM174B, FAM186A, FAM186B, FAM228B, FAM229B, FAM53A, FAM81A, FAM9A, FANCL, FARSB, FASN, FAT3, FBLN1, FBXL6, FBXO41, FBXO7, FBXW8, FCMR, FCSK, FDFT1, FDXACB1, FEN1, FEZ1, FEZF1, FGF16, FGF19, FGFBP3, FGGY, FHL1, FIBP, FKBP4, FKBP6, FKBP7, FKBP8, FKRP, FLG, FLII, FLRT2, FLT3, FLT3LG, FLT4, FMN2, FMNL1, FMNL3, FOLH1, FOXA3, FOXC1, FOXE1, FOXJ1, FOXO1, FOXO4, FREM2, FRMPD1, FRY, FRZB, FSCN1, FSTL5, FTCDNL1, FUT2, FXYD6, FZD4, FZD7, G6PC3, G6PD, GABRD, GABRR1, GADD45GIP1, GAL, GAL3ST1, GALC, GALNT12, GALNT2, GALNT7, GANAB, GCGR, GCKR, GCLC, GCM2, GCSAM, GDA, GDAP1L1, GDI2, GDNF, GDPD4, GFAP, GFPT2, GID8, GIPC3, GJA3, GLB1L2, GLB1L3, GLT8D2, GLYATL1B, GLYCTK, GMPPA, GNAZ, GNE, GNPDA1, GNRH1, GOLT1A, GOLT1B, GPC1, GPC4, GPM6B, GPR156, GPR157, GPR158, GPR18, GPR180, GPR55, GPR78, GPRASP1, GPRIN1, GPRIN2, GPRIN3, GPSM1, GPX8, GRAMD1B, GRHL2, GRIA2, GRIK4, GRIN2B, GSDME, GSE1, GSTM3, GSTM5, GSTO2, GSTP1, GTF2H2C, GTF3C6, GTPBP1, GUCY1B1, GYS2, GZMM, H2AC17, H2BC3, H6PD, HACD4, HACL2, HAND1, HAPLN1, HAS2, HAS3, HCRTR2, HCST, HDHD5, HEBP2, HECW2, HEPHL1, HEY1, HEYL, HFM1, HIGD1A, HIKESHI, HINT2, HLA-DPA1, HMG20B, HMGA1, HMGA2, HMGN2, HMGN3, HMGXB4, HNMT, HNRNPH3, HNRNPLL, HNRNPUL2, HOPX, HPD, HPRT1, HRH1, HRH2, HRH3, HS6ST2, HSD17B11, HSD17B14, HSD17B4, HSD17B8, HSD3B1, HSP90AB1, HSPA12A, HSPA8, HSPB1, HSPBP1, HSPD1, HTR1D, HTR3E, HTR6, HTRA3, HTRA4, IAPP, ICE2, IDH1, IFIH1, IFT27, IGBP1C, IGFBP4, IGLON5, IGSF8, IKZF1, IKZF2, IKZF3, IL12A, IL16, IL17RD, IL1R1, IL20RA, IMPACT, INAFM2, INHA, IPO5, IQCN, IQGAP1, IQSEC2, IRF2, IRF3, IRF5, IRX2, IRX6, ISL2, ITGB1, ITGB8, ITM2A, ITPKA, ITPRID1, IVD, JAKMIP2, JAM3, JAML, JHY, JMJD1C, JMJD7-PLA2G4B, JPH4, JRKL, JUP, KAT7, KATNAL2, KBTBD11, KBTBD3, KCMF1, KCNA5, KCNA6, KCNA7, KCNAB3, KCNF1, KCNH6, KCNH7, KCNH8, KCNJ10, KCNJ3, KCNK10, KCNK13, KCNK17, KCNMA1, KCNQ2, KCNQ3, KCNQ4, KCNS1, KCTD11, KDELR3, KEL, KHDC3L, KIAA2012, KIF17, KIF1A, KIF21B, KIF26A, KIF26B, KLF12, KLHL14, KLHL22, KLHL31, KLHL4, KLK10, KLK13, KLRG2, KRCC1, KRT18, KRT8, KRTCAP2, KYNU, L3MBTL3, L3MBTL4, LAMP3, LAPTM4A, LARP1, LBR, LCP2, LDHC, LEF1, LENG9, LGSN, LHB, LHCGR, LHX1, LHX4, LIME1, LIMS2, LIN7A, LIN7C, LIPE, LIPG, LMAN2, LMBR1, LMO2, LMO3, LMTK1, LMX1A, LMX1B, LONRF3, LOX, LOXHD1, LPL, LPXN, LRP11, LRP1B, LRP2BP, LRP8, LRRC20, LRRC25, LRRC3, LRRC38, LRRC3B, LRRC46, LRRC4C, LRRC75A, LRRC9, LRRIQ3, LRRIQ4, LRRK2, LRRN1, LRRN4, LRRTM3, LRRTM4, LUZP2, LY6G5C, LY6H, LYPD6, LYPD6B, LYSMD1, LYSMD2, LYVE1, M6PR, MACROD2, MAD2L1, MADCAM1, MAEA, MAF, MAFB, MAGED2, MAGEE1, MAGI2, MAGOHB, MAJIN, MAK, MALRD1, MAMDC4, MAML2, MANEAL, MAP3K5, MAP3K7CL, MAP3K8, MAPK1, MAPK8IP1, MAPK8IP2, MAPKAP1, MAPRE1, MAPT, MASTL, MATK, MATN2, MBOAT7, MCF2, MCF2L2, MCFD2, MCM2, MCM3, MCM5, MCM6, MCM7, MCMDC2, MCOLN2, MCRS1, MCTP1, MDFIC, MDH1B, MDK, MECOM, MED12, MED16, MEGF6, MEI1, MEIOB, MESD, MEST, METTL5, MFF, MFSD6, MGAT4A, MGST1, MGST2, MGST3, MICAL2, MICALL2, MLANA, MLH1, MLX, MMADHC, MMP11, MMP25, MOCOS, MOV10L1, MPC2, MPPED2, MPST, MROH8, MRPL10, MRPL11, MRPL15, MRPL27, MRPL33, MRPL40, MRPL52, MRPS14, MRPS16, MRPS9, MS4A1, MSH2, MSH4, MSH5, MSH6, MSMO1, MST1R, MT-CO3, MT-ND1, MT-ND2, MT1F, MTARC2, MTCH2, MTFP1, MTHFD1, MTUS2, MUC20, MVB12A, MVD, MYBPC1, MYBPC2, MYH14, MYH9, MYL3, MYO3A, MYPN, MYT1, MYZAP, N4BP3, NAALAD2, NAALADL2, NAGK, NAP1L2, NAP1L3, NAT2, NCALD, NCLN, NCR3LG1, NCS1, NDST3, NDUFA6, NDUFB10, NDUFB3, NDUFB7, NDUFC1, NDUFC2, NDUFS7, NDUFS8, NECTIN3, NEMP2, NETO1, NEURL1B, NEURL2, NF2, NFAM1, NFASC, NFIX, NFKBIE, NFU1, NHLRC1, NHLRC2, NIBAN1, NICOL1, NIPA2, NIPSNAP1, NIT1, NKAPL, NKX2-4, NKX6-1, NLRC5, NLRP2, NLRX1, NMNAT3, NMRAL1, NMRK2, NMUR1, NOD2, NOL12, NOP53, NPC2, NPNT, NPTX1, NPTXR, NR1I2, NR2F6, NR4A3, NREP, NRG1, NRIP1, NRP1, NRXN1, NSG1, NSL1, NT5M, NTF4, NTHL1, NTRK2, NTS, NUCB2, NUDCD1, NUDT1, NUDT12, NUDT14, NUDT18, NUDT21, NUP37, NUP50, NXPH2, NXPH3, OAF, OAS1, OAS3, OAZ2, OCA2, ODAD2, ODAD4, OLFM3, OLFML2B, ONECUT2, OPRL1, OR2C1, OR2C3, ORC3, OSBPL1A, OSBPL7, OSTC, OTOA, OTOGL, OTOP3, OTUB2, OTX1, P2RX1, P2RX2, P2RX5, P2RY1, P2RY11, P3H3, PABPC3, PACS1, PADI2, PAH, PAICS, PAIP2B, PAK1, PAK3, PALD1, PAM, PAQR8, PARL, PARP10, PARP15, PARP3, PARS2, PARVB, PAX3, PAX5, PAX6, PBX1, PCBP3, PCDH11X, PCDH17, PCDH7, PCDHAC2, PCDHB1, PCDHB5, PCDHGA12, PCDHGA2, PCDHGA5, PCDHGA8, PCDHGB6, PCDHGC4, PCLAF, PCLO, PCOLCE, PCSK1N, PCSK6, PCYOX1L, PDE10A, PDE3A, PDE4B, PDE9A, PDIA3, PDIA6, PDK2, PDLIM5, PDPN, PDPR, PDZD4, PENK, PERP, PES1, PEX5L, PFDN4, PFN1, PFN2, PGAM1, PGAP3, PGLS, PHACTR2, PHAX, PHC1, PHC2, PHF21B, PHF24, PHF5A, PHGDH, PHYHIP, PIAS3, PIH1D2, PIK3IP1, PIK3R5, PIN1, PITPNB, PIWIL3, PJA1, PLA2G2F, PLA2G3, PLA2G6, PLA2G7, PLB1, PLCG2, PLEKHA6, PLEKHG4B, PLIN2, PLXDC1, PLXNA4, PLXNC1, PM20D1, PM20D2, PMM1, PNMA3, PNPLA6, PNPLA7, POC1B, PODXL, POFUT4, POLD2, POLDIP3, POLN, POLR2F, POLR3G, POMT2, PON1, PON3, POPDC1, POSTN, POU3F4, PPARA, PPARGC1A, PPCDC, PPDPF, PPEF1, PPIB, PPIL2, PPM1L, PPP1CB, PPP1R14C, PPP1R1A, PPP1R3F, PPP2R2A, PPP2R2C, PPP4C, PPP4R1, PPP4R4, PRDM9, PRDX3, PRDX5, PRELID1, PRELP, PRICKLE2, PRKAA2, PRKAR1A, PRKCA, PRKCQ, PRKCSH, PRKCZ, PRLHR, PRLR, PRMT2, PRMT8, PROB1, PRODH, PROKR1, PROM2, PROZ, PRR14L, PRR18, PRR5L, PRR9, PRRG3, PRRT1B, PRRT2, PRSS35, PRSS53, PRTG, PSAT1, PSD2, PSG11, PSG3, PSG4, PSG5, PSG6, PSKH2, PSMA4, PSMA5, PSMA7, PSMB6, PSMD13, PSMD3, PSMG1, PSMG4, PTCH1, PTGER3, PTGES3, PTK2B, PTK7, PTPN21, PTPN5, PTPRN, PTPRN2, PTPRQ, PTPRS, PTPRT, PVRIG, PWP1, PWWP3B, PYCR3, PYM1, PZP, RAB26, RAB27B, RAB34, RAB36, RAB3A, RAB40A, RABAC1, RAC1, RAD21L1, RAD51D, RAG1, RAI14, RALYL, RAMP3, RAN, RANBP1, RANGAP1, RAPGEF4, RAPGEFL1, RARB, RASGRP3, RASGRP4, RASSF6, RAVER2, RBBP8NL, RBFOX3, RBIS, RBKS, RBM11, RBM24, RBPJL, RBPMS2, RBX1, RCC1, RCN2, RDH5, REEP4, REEP5, REEP6, REG1A, REPS2, RER1, RERGL, RESP18, RFC2, RFESD, RFTN1, RFXANK, RGS3, RGS4, RGS5, RGS8, RHBG, RHD, RHNO1, RHOBTB3, RHPN1, RIBC2, RIMKLA, RIMS2, RIMS3, RIPOR2, RIPOR3, RLBP1, RMI2, RMND5B, RNASEH2B, RNASET2, RNF133, RNF138, RNF144A, RNF144B, RNF150, RNF167, RNF175, RNF180, RNF7, RNLS, RNPEPL1, ROBO2, ROR1, RORB, RORC, RP1, RPA1, RPA3, RPE65, RPGRIP1, RPH3AL, RPL14, RPL22, RPLP2, RPN2, RPS12, RPS19BP1, RPS21, RPS4Y1, RPS9, RPSA, RRAGD, RRH, RRP7A, RSPH4A, RSPO2, RTCB, RTL5, RTN1, RTN3, RUNX3, RUVBL1, S100A9, S1PR5, SACK1F, SALL2, SALL4, SAMD3, SAMD4A, SAMM50, SAXO4, SCD, SCEL, SCN4A, SCN9A, SCNN1G, SCUBE3, SDF2L1, SDF4, SDHD, SDK1, SDR42E2, SEC11A, SEL1L3, SELENOW, SEMA5B, SEMA6C, SEMA7A, SEMG1, SEPHS1, SEPTIN1, SEPTIN14, SEPTIN2, SEPTIN3, SEPTIN5, SERF2, SERP2, SERPINA1, SERPINB12, SERPING1, SERTM2, SETMAR, SF3A1, SF3A3, SF3B4, SFRP1, SFRP5, SH3BP1, SH3BP2, SH3D19, SH3GL2, SH3TC1, SHBG, SHCBP1L, SHISA3, SHISA5, SHISA9, SHISAL1, SHISAL2A, SIAH2, SIAH3, SIRT5, SIVA1, SIX5, SKA3, SKIC8, SKOR1, SKOR2, SLA2, SLC12A3, SLC12A8, SLC13A4, SLC13A5, SLC15A1, SLC15A3, SLC16A1, SLC16A12, SLC16A13, SLC17A6, SLC18A2, SLC18B1, SLC1A4, SLC1A5, SLC22A11, SLC22A17, SLC22A23, SLC22A4, SLC24A4, SLC25A1, SLC25A21, SLC25A52, SLC26A8, SLC27A1, SLC27A6, SLC28A3, SLC29A1, SLC2A1, SLC2A10, SLC2A12, SLC2A5, SLC2A8, SLC30A3, SLC30A8, SLC35B4, SLC35D3, SLC37A1, SLC38A6, SLC39A1, SLC39A14, SLC39A5, SLC44A1, SLC45A1, SLC46A1, SLC49A3, SLC4A5, SLC60A1, SLC6A15, SLC6A20, SLC7A3, SLC7A8, SLC8A1, SLCO1B1, SLCO1C1, SLCO2A1, SLFN5, SLIT1, SLITRK3, SMARCA5, SMARCB1, SMARCD1, SMARCD3, SMARCE1, SMDT1, SMIM3, SMKR1, SMN2, SMOC1, SNAP25, SNPH, SNRPB, SNRPD1, SNRPD3, SNRPN, SNU13, SNX33, SOBP, SORBS2, SOX1, SOX10, SOX11, SOX21, SOX30, SOX5, SOX8, SP140L, SPARCL1, SPATA20, SPATA21, SPCS3, SPDYE12, SPG21, SPIC, SPIN2A, SPINT1, SPIRE2, SPMAP2L, SPMIP8, SPOCK1, SPOCK2, SPON2, SPRR2D, SPRY4, SQLE, SRD5A3, SREBF2, SRGAP3, SRI, SRSF2, SSNA1, SSR2, SSR3, SSTR1, ST13, ST3GAL5, ST6GAL2, ST7L, ST8SIA1, ST8SIA2, ST8SIA3, STAMBPL1, STARD3NL, STAT5A, STK31, STK32C, STK39, STOML1, STT3A, STX11, STXBP6, STYK1, SUCNR1, SUGT1, SULT1C2, SUMF2, SUMO1, SUMO2, SV2B, SVEP1, SYDE1, SYN1, SYN3, SYNDIG1L, SYPL1, SYT12, SYT14, SYT16, SYTL3, SYTL5, TACR2, TAFA4, TAFA5, TAL2, TAMM41, TAPT1, TAS2R30, TAS2R4, TAS2R5, TAS2R60, TBC1D22A, TBC1D7, TBX1, TBX19, TCEAL7, TCEAL8, TCF20, TCF7L2, TCHH, TCIM, TCP11L2, TDO2, TDP1, TDRP, TEF, TEK, TEKT3, TENT5D, TERF1, TEX13D, TGFBI, TGFBR2, THBS2, THBS3, THBS4, THEMIS2, THRA, THSD1, THSD7B, THTPA, THYN1, TIE1, TIFA, TIMMDC1, TIMP3, TIMP4, TIPIN, TIRAP, TJP1, TKTL2, TLCD2, TLE2, TLE5, TLE6, TLE7, TLR5, TM2D2, TM6SF1, TM9SF2, TMBIM4, TMBIM6, TMC5, TMCC2, TMED10, TMEM106B, TMEM117, TMEM121B, TMEM132B, TMEM140, TMEM14B, TMEM17, TMEM170B, TMEM179, TMEM184A, TMEM187, TMEM200A, TMEM207, TMEM220, TMEM268, TMEM35A, TMEM40, TMEM54, TMEM59, TMEM59L, TMEM62, TMEM63C, TMEM81, TMEM9, TMEM97, TMPRSS11F, TMSB4Y, TMT1B, TMTC3, TNC, TNFRSF11A, TNFRSF13C, TNFRSF18, TNFRSF19, TNFRSF1B, TNFRSF21, TNFSF11, TNMD, TNNC1, TNNT1, TNS1, TNS2, TNXB, TOMM20, TOMM22, TONSL, TOX3, TP53I11, TP63, TPD52, TPD52L2, TPH1, TPM4, TPST2, TRAM1, TRAP1, TRAPPC4, TRAPPC5, TREML2, TRERF1, TRIM29, TRIM36, TRIM54, TRIM6, TRIM69, TRIM9, TRIP13, TRPM1, TRPM3, TRPM8, TRUB1, TSACC, TSEN15, TSHZ1, TSNAXIP1, TSPAN10, TSPOAP1, TSSK3, TTC21A, TTC28, TTC39A, TTC6, TTI2, TTLL12, TTLL6, TTR, TTYH2, TUBA1B, TUBA8, TUBB, TUBB6, TUG1, TULP1, TUNAR, TVP23A, TXN2, TXNDC9, UBE2E3, UBE2L3, UBE2N, UBR2, UCHL1, UCK2, UCP2, UFD1, UNC13A, UNG, UPK3B, UQCRB, URM1, USH1C, USO1, USP11, USP14, USP19, USP25, USP44, USP51, USP9Y, VCAN, VCL, VDAC1, VEPH1, VIL1, VIM, VMAC, VPS29, VPS37D, VSIG10L2, VSIR, VSNL1, VSTM2B, VTA1, VWA2, VWA5B1, VWDE, WBP2, WDR18, WDR76, WDR88, WIPI1, WNT16, WNT2, WNT3A, WNT5A, WNT8B, WNT9B, XAGE2, XBP1, XDH, XK, XKR4, XRCC6, YAF2, YIF1A, YIF1B, YTHDF2, YWHAH, YWHAZ, ZAN, ZBTB16, ZBTB32, ZBTB42, ZBTB46, ZC2HC1A, ZC3HAV1L, ZCCHC24, ZCWPW1, ZDHHC15, ZDHHC22, ZDHHC23, ZEB2, ZFP1, ZFP62, ZFP69B, ZFP90, ZGLP1, ZIC3, ZIM3, ZKSCAN7, ZMAT1, ZMYND10, ZMYND15, ZNF185, ZNF19, ZNF280D, ZNF311, ZNF316, ZNF347, ZNF362, ZNF396, ZNF425, ZNF443, ZNF462, ZNF467, ZNF479, ZNF521, ZNF541, ZNF546, ZNF547, ZNF572, ZNF618, ZNF648, ZNF653, ZNF66, ZNF70, ZNF704, ZNF711, ZNF716, ZNF727, ZNF74, ZNF750, ZNF763, ZNF772, ZNF777, ZNF786, ZNF839, ZNF862, ZNF99, ZSCAN1, ZSCAN31, ZSCAN5C, ZW10, ZYX

Column: CTM2-15-e70326-s007.xlsx-M22_Hypoblast-Unnamed_4
Genes (1302): A2M, AADAC, ABAT, ABCA4, ABCA8, ABCG2, ABR, ABRA, ABTB3, ACAP1, ACAT2, ACR, ACRBP, ACSL1, ACSL5, ACSM3, ACSS3, ACTB, ACTG1, ACTR1B, ADA2, ADAD2, ADAM28, ADAM33, ADAM8, ADAMTS12, ADAMTS20, ADAMTS7, ADAMTS9, ADCY5, ADGRG7, ADH5, ADI1, ADM2, ADM5, ADRA1B, AEBP1, AFAP1L1, AFP, AGPS, AHNAK2, AIG1, AK8, AKAP7, ALB, ALDH1L1, ALDH4A1, ALG10, ALG10B, ALS2CL, ALX3, AMACR, AMELY, AMIGO2, AMZ1, ANAPC11, ANGPT4, ANGPTL4, ANKFN1, ANKH, ANKHD1-EIF4EBP3, ANKRD44, ANKRD53, ANKS1B, ANOS1, ANPEP, ANXA1, AOC2, APBB3, APEX1, APOA2, APOBEC3D, APOH, APOL2, ARHGAP22, ARHGAP24, ARHGAP33, ARHGAP6, ARHGEF12, ARL4D, ARL6, ARMCX2, ARSA, ARSI, ARVCF, ASB13, ASB2, ASB9, ASGR1, ASL, ASPHD2, ASS1, ATG16L2, ATG4D, ATP1A4, ATP2B1, ATP6V1G3, ATP8B1, ATP8B4, ATXN1, ATXN10, AXDND1, B3GALNT1, BACH2, BAG2, BAIAP2L2, BAZ2B, BCAN, BCL2L14, BCL6, BEST2, BEX5, BFSP1, BHLHA15, BHLHE40, BICDL1, BIK, BMPER, BOD1L2, BPHL, BPNT2, BRINP1, BRSK2, BSCL2, BTBD2, BTBD3, BTBD9, BTD, BTN1A1, C11orf68, C18orf32, C19orf38, C19orf73, C1GALT1C1L, C1R, C1orf115, C1orf141, C2orf81, C2orf92, C4BPB, C4orf51, C6orf163, C6orf47, C8orf82, C9orf43, C9orf72, CA13, CA14, CABLES1, CABLES2, CACNA2D3, CACNB1, CALD1, CALHM2, CALHM4, CAND2, CAPN14, CAPN3, CAPN6, CAPS2, CARD11, CARD18, CARD6, CARF, CASQ1, CASR, CATSPERG, CAV1, CAVIN1, CAVIN3, CBARP, CBX7, CBY1, CC2D2B, CCDC110, CCDC122, CCDC134, CCDC149, CCDC152, CCDC17, CCDC171, CCDC181, CCDC183, CCDC33, CCDC40, CCDC69, CCDC71L, CCDC8, CCDC83, CCDC85A, CCER2, CCKBR, CCL2, CCN4, CCNE2, CCNYL1, CCR7, CCT8L2, CCZ1B, CD109, CD163, CD164L2, CD177, CD19, CD200, CD24, CD276, CD34, CD3D, CD63, CD70, CDC42, CDC50B, CDCP1, CDH17, CDH26, CDH5, CDH6, CDK18, CDK5R2, CDKL1, CDKL4, CDKN1C, CDKN2A, CDKN2B, CDPF1, CEACAM20, CEACAM5, CEBPB, CELF2, CEP162, CER1, CERK, CFAP126, CFAP263, CFAP58, CFAP61, CFAP65, CFAP68, CFHR3, CGA, CGB1, CGB2, CGB3, CGB5, CGB8, CHD3, CHD5, CHIA, CHRNA3, CHRNA7, CHRNB2, CHST11, CILP2, CKB, CLCF1, CLCN4, CLDN1, CLDN14, CLDN20, CLDN3, CLDN7, CLDN9, CLDND2, CLIC4, CLNK, CLTA, CLTCL1, CLUL1, CNKSR2, CNTN5, CNTNAP2, CNTROB, COBLL1, COL11A2, COL14A1, COL26A1, COL6A2, COL6A6, COLEC11, COMT, CPA4, CPE, CPEB3, CPN2, CPSF4L, CPXM1, CRABP2, CRACR2A, CRAT, CREB3L1, CREB5, CRELD2, CRIP2, CRIP3, CRIPTO, CRISP2, CRMP1, CSF1R, CSH2, CSMD2, CTPS2, CTXND2, CUBN, CX3CL1, CXCR3, CXXC5, CYB5R3, CYBRD1, CYP11A1, CYP26A1, CYP2B6, CYP2C18, CYP4V2, CYP51A1, CYRIA, DAPK1, DCAF4, DCAF4L2, DDX17, DDX3Y, DDX47, DDX53, DDX60L, DENND3, DGKQ, DHTKD1, DIPK1A, DIRAS3, DISC1, DIXDC1, DKK3, DLEU7, DLG4, DLL4, DMC1, DMRTA1, DMRTB1, DNAH11, DNAH8, DNAI4, DOP1A, DPEP1, DPEP3, DPT, DPYD, DRG1, DSC2, DSCAM, DTNA, DYNC1I1, EBF4, ECH1, ECM1, EDIL3, EDN3, EFNA4, EFNB3, EGFR, EID1, EID3, EIF1AY, EIF3L, ELL2, ELMOD1, EMILIN2, EML2, EML5, EMP3, ENHO, ENPP2, ENTREP1, EPAS1, EPB42, EPHB2, EPHB6, EPO, ERBB4, ERCC5, ERFE, ERVFRD-1, ERVV-1, ERVV-2, ESR1, ESR2, ESRRB, ESYT3, ETV2, EVC2, EXOC3L1, EXOC3L4, F10, F11R, F2RL1, F5, F8, FAAH2, FABP1, FADD, FADS2, FADS6, FAM110B, FAM111A, FAM124A, FAM131C, FAM149A, FAM162B, FAM171B, FAM20C, FAM222A, FAM227A, FAM43A, FAM50B, FAM86B1, FBLN1, FBXL4, FBXO27, FBXO30, FBXO4, FBXO41, FDPS, FGF2, FGFRL1, FGG, FHDC1, FLACC1, FLG, FLNB, FLRT2, FLT1, FLYWCH2, FOLH1, FOXA1, FOXN1, FREM1, FRK, FRMD5, FRS3, FSTL3, FSTL5, FTHL17, FUT1, FUT6, FXYD6, FYB2, FZD5, GABRA2, GAL3ST1, GALNT17, GALNT3, GATA3, GBP4, GC, GCGR, GCOM1, GCSAM, GDAP1, GDAP1L1, GDF6, GDF7, GDF9, GDPD4, GEM, GGN, GHR, GIN1, GIPR, GJB2, GLB1L2, GLB1L3, GLDN, GLIPR1, GLTPD2, GLUD2, GLYATL1, GLYATL2, GMIP, GNAL, GOLGA1, GOLGA7B, GOLIM4, GOLT1A, GPC6, GPLD1, GPR135, GPR146, GPR155, GPR162, GPR171, GPR20, GPR37, GPR65, GPR68, GPR78, GPRASP2, GPRC6A, GPRIN2, GPSM1, GPSM2, GPX4, GPX8, GRAMD1B, GRAMD1C, GREB1, GRID1, GRIN2B, GRIP1, GRK1, GRM2, GRTP1, GSTO1, GTF3C6, GTSF1, GUCY1A2, GUCY1B1, GUCY2F, GULP1, GVQW3, H2BW2, H3-7, H4C16, HAL, HDAC11, HELZ2, HEPH, HESX1, HEY1, HEYL, HIGD1A, HIRA, HIVEP3, HMGCS1, HMGCS2, HMGN4, HMOX1, HNF4G, HOATZ, HOMER3, HOPX, HOXA11, HOXA4, HOXC6, HOXC8, HP, HPD, HPGDS, HS1BP3, HSD11B2, HSD17B14, HSD3B7, HSF4, HSFX2, HTR1D, HTRA1, HTRA4, HVCN1, ID3, IDO1, IFI27, IFI35, IFI6, IFT38, IFT70A, IGBP1C, IGDCC4, IGF1R, IGFL4, IGFLR1, IGSF22, IGSF5, IKZF2, IL17D, IL17RD, IL1A, IL32, IMPG1, INSYN2A, IQCN, IQUB, IRAK2, IRF8, ISG15, ISX, ITGAX, ITM2A, JAM2, JSRP1, KAT2B, KCND1, KCND2, KCNE4, KCNE5, KCNH5, KCNJ3, KCNJ8, KCNK12, KCNK9, KCNN2, KCNN4, KCTD11, KCTD14, KCTD7, KDM5D, KHDRBS2, KHDRBS3, KIAA1614, KIAA2012, KIF21B, KIFC2, KLHL31, KLK6, KLKB1, KNDC1, KRT18, KRT19, KRT23, KRT3, KRT75, KRT8, KRT81, KYNU, LAMA2, LANCL1, LAPTM4A, LARGE2, LAT, LBP, LCA5L, LDHD, LGALS1, LGALS16, LGI1, LGR5, LHB, LHX1, LHX4, LIF, LIFR, LIPA, LIX1L, LLGL1, LMLN, LMOD1, LMOD2, LMTK3, LNX1, LONRF1, LOX, LOXL3, LPXN, LRGUK, LRP8, LRRC63, LRRC7, LRRC8B, LRRIQ1, LRRK2, LSMEM1, LTBP1, LURAP1L, LVRN, LY6E, LY6G5C, LYPD3, LYRM9, MADCAM1, MAF, MAGEA11, MAGEA8, MAGI2, MAGIX, MAL2, MAML2, MAN1C1, MAP1A, MAP1LC3A, MAP2K5, MAP3K19, MAP3K21, MAP3K6, MAP6D1, MAPK11, MARCHF11, MAST1, MBLAC1, MBNL2, MCCC1, MCF2L, MCHR1, MCOLN3, MCRIP1, MCUB, MDFIC, MDGA2, MDH1B, MDK, ME2, MED16, MEF2C, MEGF10, MEIS2, MELTF, MESP1, MESP2, MEX3A, MGST3, MINDY1, MISP, MLXIPL, MMP1, MMP14, MMP15, MNMIP1, MOCS1, MPP2, MPPE1, MPZ, MRAS, MSANTD4, MSMO1, MSRB2, MTERF2, MTUS1, MUC15, MUC20, MVD, MYBL1, MYH1, MYH2, MYL6, MYO15A, MYO16, MYO1F, MYO3A, MYO5C, MYO7A, N4BP3, NAALADL2, NACAD, NAGK, NAIP, NALF1, NALF2, NAP1L5, NAT8, NCAM2, NDRG4, NDST1, NDST2, NDUFA6, NDUFC1, NEDD9, NEK11, NEK5, NEU4, NFASC, NFATC1, NFIB, NFIL3, NFKBIA, NHERF2, NHLRC3, NIBAN2, NIPAL2, NKAPL, NKX2-2, NKX2-8, NKX3-1, NLGN1, NLRP9, NME9, NMRK1, NMUR1, NOL4, NOS2, NOTCH2NLA, NOTCH2NLB, NOTUM, NPFF, NPHP4, NPL, NR1H3, NR1I3, NR3C2, NRG1, NRG4, NRIP1, NUAK1, NUDT18, NUDT6, NXNL2, OAZ3, ODAM, OGDHL, ONECUT2, OPA1, OPLAH, OR14C36, OR1E2, OR1N1, OR1N2, OR51I2, OR8B3, OR8B8, ORAI3, OSBP2, OSBPL1A, OSGIN1, OVCH1, OVGP1, P2RY1, PADI2, PAFAH2, PALD1, PAMR1, PAPOLB, PAQR4, PAQR5, PARD3B, PARM1, PARP10, PARP12, PARVB, PCDH18, PCDH7, PCDHA10, PCLO, PCNX2, PCOLCE, PCSK4, PDCD1, PDCL, PDE11A, PDK2, PDLIM4, PELI3, PER3, PEX26, PGAP3, PGBD2, PGR, PHETA2, PHF24, PHF7, PI15, PIGZ, PILRB, PIP5K1B, PIP5KL1, PIPOX, PLA2G2A, PLA2G4F, PLAAT5, PLCL2, PLCXD3, PLD1, PLEKHG2, PLEKHG7, PLPP2, PLSCR1, PLSCR2, PLSCR4, PMP2, PNMA8A, PODN, PODXL2, POGK, POU2AF3, POU5F2, PPARA, PPARG, PPFIBP1, PPM1M, PPM1N, PPP1R1C, PPP1R9A, PPP2R2B, PPP3CC, PPP4R3C, PRAME, PRDX5, PRDX6, PRH2, PRIMPOL, PRKAA2, PRKAR1A, PRKCZ, PRKD1, PROB1, PROCA1, PROSER2, PROZ, PRR29, PRRG4, PRSS33, PSG3, PSMG3, PSTPIP2, PTGES, PTGR1, PTGR3, PTMS, PTP4A3, PTPN13, PTPN18, PTPRD, QPRT, RAB31, RAB37, RAB3C, RAB40C, RAC2, RADX, RAI2, RAMP1, RAPGEF3, RARG, RARRES1, RASIP1, RASSF3, RASSF9, RBKS, RBM11, RBMXL3, RBMY1D, RBMY1F, RBPJL, RCAN2, RDM1, REEP2, REEP6, RERE, RETREG1, RFPL2, RFX6, RFX7, RIMS2, RIPPLY3, RMDN2, RNASEH2A, RNF152, ROR1, RORA, RPP14, RPS4Y1, RPS6KA2, RSPH9, RTCB, RTL6, RTN4, RWDD2B, S100A1, S100A2, S100A9, S100Z, SAMD12, SAMD14, SAMD15, SASH3, SBK1, SBNO2, SCAMP5, SCARB2, SCD, SCGB2B2, SCML1, SCN11A, SCN3A, SCN7A, SCRN2, SCUBE3, SDC2, SDK1, SDK2, SEC31B, SEMA3D, SEMA3E, SEMA3F, SEPTIN5, SERF1B, SERPINA5, SERPINB9, SERPING1, SH3TC1, SHC2, SHCBP1L, SHISA2, SHISA5, SHISAL2B, SHROOM2, SHROOM4, SIAH2, SIX5, SKP2, SLC10A5, SLC13A5, SLC17A5, SLC1A1, SLC22A2, SLC22A3, SLC25A1, SLC27A1, SLC29A1, SLC2A2, SLC2A6, SLC35F4, SLC37A1, SLC38A3, SLC39A5, SLC39A8, SLC45A4, SLC5A11, SLC5A12, SLC5A2, SLC66A1, SLC6A15, SLC6A16, SLC7A9, SLC9B2, SLC9D1, SLCO2A1, SLCO4A1, SLCO4C1, SLCO5A1, SMAD1, SMARCB1, SMC1B, SMIM10L2A, SMIM26, SMIM31, SMIM38, SMN2, SMPDL3B, SNAP25, SNED1, SNPH, SNX9, SOCS5, SORL1, SOX6, SOX7, SP100, SP6, SPAG16, SPAG7, SPATA1, SPATA20, SPATA25, SPATA31D1, SPATA31F3, SPATA9, SPDYE4, SPINK1, SPOCK3, SPRED1, SPRR2A, SPSB4, SPTLC3, SPX, SQOR, SRGAP3, SRI, SRRM3, SSTR2, SSTR4, ST13, ST6GALNAC1, ST6GALNAC2, ST6GALNAC3, ST6GALNAC4, ST8SIA4, STAR, STC1, STC2, STEAP4, STK32C, STK36, STOML1, STYXL2, SULT1C4, SULT1E1, SUOX, SUSD1, SVEP1, SWT1, SYNE2, SYT11, TAC3, TAC4, TAF11L12, TAFA5, TAMALIN, TANGO2, TAS2R30, TAS2R31, TAS2R43, TAS2R50, TATDN3, TBATA, TBC1D24, TBC1D30, TBC1D8B, TBC1D9, TBL1Y, TBX19, TBXAS1, TCAF1, TCF24, TCFL5, TCN2, TCP11, TCP11L2, TDRD3, TDRD7, TECPR1, TEF, TFAP2A, TFAP2C, TFAP2E, TFF1, TGM4, THAP2, THBD, THBS1, THBS3, THNSL1, THSD1, TICAM1, TIMP3, TINAG, TIRAP, TMC1, TMC4, TMCC3, TMED10, TMEM102, TMEM106A, TMEM127, TMEM131L, TMEM170B, TMEM187, TMEM200B, TMEM225B, TMEM236, TMEM31, TMEM38A, TMEM42, TMEM81, TMEM82, TMEM86B, TMEM87B, TMEM8B, TMEM91, TMIGD3, TMOD2, TMSB10, TMSB4X, TMSB4Y, TMTC1, TNFAIP2, TNFRSF21, TNFSF14, TNFSF15, TNNT2, TNS1, TOP6BL, TOX3, TPGS1, TPPP2, TRAPPC4, TRDN, TREM1, TREML2, TRHDE, TRIL, TRIM69, TRIML1, TRIOBP, TRPA1, TRPC6, TRPV2, TRPV3, TSHZ1, TSHZ2, TSPAN12, TSPAN2, TSPY2, TSSK3, TST, TTC13, TTC7B, TTC8, TTLL1, TTLL12, TTR, TUBA1A, TXK, TXN2, TYRO3, UBAP1L, UBE2D4, UBQLN4, UBTFL1, UGT2B11, UGT3A1, UGT3A2, UPK3A, URAD, USP51, USP9Y, UTY, UVSSA, VASN, VAX2, VCL, VGLL3, VILL, VIM, VIP, VIPR1, VLDLR, VN1R1, VSNL1, VWA5A, WBP1, WDR5B, WDR86, WEE2, WHRN, WIPF1, WLS, WNT1, WNT3, WNT3A, XAGE2, XAGE3, XDH, XG, XPNPEP2, YWHAH, YWHAZ, ZBED8, ZBTB16, ZBTB25, ZBTB26, ZBTB7A, ZFHX2, ZFHX3, ZFP69, ZFY, ZHX2, ZIC1, ZIC5, ZKSCAN3, ZNF10, ZNF112, ZNF117, ZNF154, ZNF157, ZNF19, ZNF197, ZNF214, ZNF248, ZNF25, ZNF280D, ZNF285, ZNF354C, ZNF367, ZNF382, ZNF385D, ZNF414, ZNF416, ZNF433, ZNF441, ZNF449, ZNF470, ZNF471, ZNF510, ZNF551, ZNF555, ZNF565, ZNF569, ZNF583, ZNF610, ZNF618, ZNF625, ZNF649, ZNF671, ZNF678, ZNF695, ZNF699, ZNF704, ZNF746, ZNF763, ZNF774, ZNF775, ZNF835, ZNF84, ZNF853, ZNF90, ZSCAN23, ZXDA
